Paper: PMC12670001
Source: Rummagene, which extracts columns of genes from supplementary tables. Genes are given as human symbols even where the study used another organism, and not in the table's order.

Column: supplementary_file_2.docx-1-
Genes (19): RPS21, FAU, RPS18, RPS23, RPS15, RPS29, RPS27, RPS19, RPS24, HTR1E, RPS16, PSMD1, RPS26, RPS17, RPS13, RPS5, RPS28, RPS20, RPS25
